Paper: PMC5554095
Gene lists read by software from the paper's tables and supplementary files (Rummagene). Names were converted to human gene symbols, whatever the organism studied; row order is not kept.

Column: v1.xml-Table_1-Primer
Genes (13): EGFR GAPDH SOD2 CYP1A2 COMT GSTP1 UGT1A7 CYP3A4 GPX1 CYP1B1 UGT1A1 CYP1A1 CYP2D6
